Paper: PMC11370279
Source: Rummagene, which extracts columns of genes from supplementary tables. Genes are given as human symbols even where the study used another organism, and not in the table's order.

Column: 12967_2024_5551_MOESM1_ESM.xlsx-Normalized_data_count-Target_Name
Genes (87): RGS4 NFASC NR4A2 PGK1 GBE1 POLR2A HSPA4 MAPT USP34 SPEN PES1 FN1 YWHAZ CASP1 ABL1 CASP3 STUB1 PINK1 EIF2B1 SRSF7 NRXN3 BASP1 TPBG BDNF PSEN2 CASP9 SLIT1 SNCA HTR2A PRDX2 NSF SLC25A4 UBE2K NTRK2 FBXO9 S100B VDAC3 CDC27 NCOA1 TCF7L2 CHGB GRIA3 UCHL1 CUL2 IPO8 DDC UBE2I SEPTIN5 APC APP PTEN ATP2B2 NSG1 PAN2 SV2B SYT1 SLC18A2 GPR37 SKP1 SYT11 ATXN2 PPID FGF13 EGLN1 PRKN TH CDH8 DLK1 SYNGR3 LRRK2 MAPK9 PARK7 MRPL19 UBB CDC42 ATXN3 RTN1 GABBR2 KCNJ6 CDKN1B DRD2 CADPS NEFL UBE2L3 CASC3 UBA1 HMBS

Column: 12967_2024_5551_MOESM2_ESM.xlsx-234-RANKED-GenSymbol; 12967_2024_5551_MOESM2_ESM.xlsx-234-RANKED-GenSymbol_1
Genes (124): MED10 PIR MRC2 GLRA3 CPLX1 TTYH3 CSDC2 RUNX1T1 GRN GRP LAMP1 FN1 MAST2 PGM2 HMGA2 LITAF HBD SS18L1 GSTT1 HEXB CD44 NNMT VCAM1 CLN5 BCAM TPP1 CD36 HTRA1 LAMP2 ITSN2 BDNF DDR1 SCARF2 FABP4 FDPS CALY SDK1 ITM2B GPM6A ATRN NEFH ITM2C NT5C3A ASAH1 APLP1 FGD1 MSRB2 KPRP TMA7 HLA-C SLC44A1 NSG2 STC1 LAMA4 TDRD3 ANXA6 ITPKB MAL2 IGFBP5 THSD4 CAV1 LMBRD1 EFEMP2 EPHA7 MTUS1 PLS1 LIPM SYT11 NPC2 MLC1 SCAP PDE3A FSTL1 HEXA PLTP CDAN1 ULK4 PLPP1 SRPX2 PTN TFF3 APLP2 CNMD NSG1 WDR70 IFIT3 XPNPEP1 CD151 PTTG1 PTGDS SPNS1 LDLR GSDMA SCN2A ICAM1 KCNC1 NFKB2 CCN2 RNF13 MTO1 CRYAB TAB3 PDPN LAMC1 PLD3 PSMG4 GPNMB CCPG1 NEIL2 TTC9 CNPY4 NBR1 REEP3 IDI1 GPC5 DNER TPPP3 TMEM9 CARTPT CPT1C EPC1 HLA-A MMP14 CD63
